Paper: PMC8190136
Gene lists read by software from the paper's tables and supplementary files (Rummagene). Names were converted to human gene symbols, whatever the organism studied; row order is not kept.

Column: 41467_2021_23589_MOESM3_ESM.xlsx-20200725_jacque_PaFS_Nov_datase-best_linkage_position_peptide_1
Caption: Search engine MeroX 2.0.**1**  Supplementary Dataset 1
Genes (15): CD2, KRT1, KRT10, KRT16, KRT18, KRT20, KRT3, KRT4, KRT5, KRT9, PSMD1, RPS15, RPS16, RPS29, RPS5

Column: 41467_2021_23589_MOESM3_ESM.xlsx-20200725_jacque_PaFS_Nov_datase-best_linkage_position_peptide_2
Caption: Search engine MeroX 2.0.**1**  Supplementary Dataset 1
Genes (12): CD4, KRT1, KRT16, KRT20, KRT3, KRT4, KRT5, KRT9, PSMD1, RPS15, RPS16, RPS5

Column: 41467_2021_23589_MOESM3_ESM.xlsx-20200725_jacque_PaFS_Nov_datase-Pos1
Caption: Search engine MeroX 2.0.**1**  Supplementary Dataset 1
Genes (14): CD2, KRT1, KRT10, KRT16, KRT18, KRT20, KRT3, KRT4, KRT5, KRT9, PSMD1, RPS15, RPS16, RPS5

Column: 41467_2021_23589_MOESM3_ESM.xlsx-20200725_jacque_PaFS_Nov_datase-Pos2
Caption: Search engine MeroX 2.0.**1**  Supplementary Dataset 1
Genes (10): CD4, KRT1, KRT16, KRT20, KRT3, KRT4, KRT5, KRT9, PSMD1, RPS16
